Paper: PMC9474581
Gene lists read by software from the paper's tables and supplementary files (Rummagene). Names were converted to human gene symbols, whatever the organism studied; row order is not kept.

Column: 10585_2022_Article_10179.nxml--Gene_ID
Caption: 12 genes statistically changed (2FC 0.05) compared to only one (TGFB2) in LNCaP-19 (Table **4**)  Differential gene expression in PC-3 and LNCaP-19 co-cultured with osteoclastsPC-3ALPLARSEBMP1BMP2BMP4BMP6BMP7CDH11COL2A1COL17A1COL18A1CSF2CSF3FGFR3MSX1PDGFAPHEXRUNX2SMAD1SMAD4SMAD7SPARCTGFB1TGFB2TGFB3TUFT1VEGFAVEGFC
Genes (28): COL18A1, PHEX, BMP4, BMP1, CSF2, VEGFA, CSF3, TGFB3, ARSL, BMP2, MSX1, ALPL, BMP6, SMAD7, SMAD4, VEGFC, COL17A1, TGFB2, COL2A1, CDH11, SMAD1, RUNX2, TGFB1, FGFR3, SPARC, PDGFA, BMP7, TUFT1
